Paper: PMC10665811
Gene lists read by software from the paper's tables and supplementary files (Rummagene). Names were converted to human gene symbols, whatever the organism studied; row order is not kept.

Column: mmc1.docx-0-Genes
Caption: Multimedia component 1
Genes (25): GPX1, GPX2, GPX3, GPX4, MSRB1, MT-CO1, MUC2, POLG2, SELENOF, SELENOH, SELENOI, SELENOK, SELENOM, SELENON, SELENOO, SELENOP, SELENOS, SELENOT, SELENOV, SELENOW, SEPHS2, TFAM, TXNRD1, TXNRD2, TXNRD3
